Paper: PMC5011829
Gene lists read by software from the paper's tables and supplementary files (Rummagene). Names were converted to human gene symbols, whatever the organism studied; row order is not kept.

Column: 12866_2016_818_MOESM11_ESM.txt--to_codon
Genes (12): ATM, FBN2, GUCY2C, GLYAT, QPCT, GCA, GAA, SFXN1, TBXT, TSHZ1, GCG, CAT
